Paper: PMC12078475
Source: Rummagene, which extracts columns of genes from supplementary tables. Genes are given as human symbols even where the study used another organism, and not in the table's order.

Column: 41598_2025_Article_99182.nxml-Table_1-Genes
Genes (6): CXCL2, TRIM21, CCL5, IL6, CCL2, GAPDH
